Paper: PMC4536024
Source: Rummagene, which extracts columns of genes from supplementary tables. Genes are given as human symbols even where the study used another organism, and not in the table's order.

Column: mmc5.xlsx-RAW_Int_per_ch-Unnamed_2; mmc5.xlsx-NET_Center_Norm_Int_per_ch-Unnamed_2; mmc5.xlsx-NET_Ab-to-Sypro_ch_Ratio_ASR-Unnamed_2; mmc5.xlsx-NET_log2_ASR-Unnamed_2; mmc5.xlsx-NET_Z-score_log2_ASR-Unnamed_2
Caption: Supplementary Table 5Raw and normalized data from LMA
Genes (23): STAC2, GSDMB, ORMDL3, NEUROD2, MIEN1, MED1, FBXL20, PGAP3, PSMD3, CDK12, ZPBP2, THRA, CSF3, NR1D1, GRB7, ERBB2, PPP1R1B, GSDMA, STARD3, IKZF3, TCAP, PNMT, RPL19
